Source: Rummagene, which extracts columns of genes from supplementary tables. Genes are given as human symbols even where the study used another organism, and not in the table's order.

Genes (2113): A1BG, A2M, A2ML1, AAAS, AARS1, AARS2, ABCA8, ABCB1, ABCB10, ABCB4, ABCB7, ABCB8, ABCC1, ABCC3, ABCD1, ABCD3, ABCF1, ABCF3, ABHD16A, ABI3BP, ACAA2, ACAD9, ACADM, ACADS, ACADSB, ACADVL, ACAN, ACAP1, ACAT1, ACLY, ACO2, ACOT1, ACOT2, ACOT9, ACSF3, ACSL1, ACSL3, ACSL4, ACSL5, ACSS1, ACTA2, ACTB, ACTC1, ACTG1, ACTG2, ACTN1, ACTN2, ACTN4, ACTR2, ACTR3, ADAM10, ADAMTS4, ADAMTSL1, ADAMTSL4, ADAR, ADCY2, ADCY5, ADD1, ADGRE5, ADGRG1, ADH1B, ADIRF, AEBP1, AFG3L2, AGFG2, AGK, AGPAT3, AGPAT5, AGRN, AGT, AHCY, AHCYL1, AHCYL2, AHNAK, AHSA1, AHSG, AIFM1, AIMP2, AIP, AK1, AK3, AKAP9, AKR1A1, AKR1C1, AKR1C2, AKR1C3, ALB, ALDH18A1, ALDH1A1, ALDH1B1, ALDH1L2, ALDH2, ALDH3A2, ALDH4A1, ALDH5A1, ALDH6A1, ALDH7A1, ALDH9A1, ALDOA, ALDOB, ALG1, ALG10, ALG10B, ALG5, ALG6, ALOX5, ALOX5AP, ALPL, AMBP, ANG, ANGPTL2, ANGPTL6, ANO1, ANO10, ANO6, ANPEP, ANTXR2, ANXA1, ANXA11, ANXA13, ANXA2, ANXA3, ANXA4, ANXA5, ANXA6, ANXA7, AOC3, AP1B1, AP1G1, AP1M1, AP2A1, AP2A2, AP2B1, AP2M1, AP3B1, APC2, APCS, APEH, APEX1, API5, APMAP, APOA1, APOA2, APOA4, APOB, APOC1, APOD, APOE, APOH, APOO, APPL1, APRT, ARAF, ARCN1, ARF1, ARF3, ARF4, ARF5, ARF6, ARFGEF2, ARG1, ARHGAP18, ARHGAP25, ARHGAP45, ARHGAP9, ARHGDIA, ARHGDIB, ARHGEF1, ARL1, ARL6IP5, ARL8A, ARL8B, ARPC1A, ARPC1B, ARPC2, ARPC3, ARPC4, ARPC5, ASAH1, ASPH, ASPN, ASS1, ASTN1, ATAD1, ATAD3A, ATAD3B, ATIC, ATL3, ATP11B, ATP13A1, ATP1A1, ATP1B1, ATP1B3, ATP2A2, ATP2A3, ATP2B1, ATP2B4, ATP2C1, ATP4A, ATP4B, ATP5F1A, ATP5F1B, ATP5F1C, ATP5F1D, ATP5F1E, ATP5IF1, ATP5ME, ATP5MG, ATP5PB, ATP5PD, ATP5PO, ATP6AP1, ATP6V0A1, ATP6V0A2, ATP6V1A, ATP6V1G1, ATP8A1, ATP9A, ATP9B, ATRAID, AUP1, AZGP1, AZU1, B2M, BAG2, BAK1, BANK1, BASP1, BAZ1B, BCAM, BCAP29, BCAP31, BCS1L, BDH1, BDH2, BGN, BLVRA, BRI3BP, BSG, BST1, BTK, BTN3A1, BTN3A2, BUB3, BZW1, C1QA, C1QB, C1QC, C1S, C3, C4A, C4B, C4BPA, C5, C6, C7, C8A, C8B, C8G, C9, CA4, CACNA2D1, CAD, CALD1, CALHM5, CALR, CAMK2A, CAMK2D, CAMK2G, CAMP, CAND1, CANX, CAP1, CAPG, CAPN1, CAPN2, CAPN5, CAPNS1, CAPRIN1, CAPZB, CARD19, CASP14, CAT, CAV1, CAV2, CAVIN1, CAVIN3, CBX3, CC2D1A, CCAR1, CCAR2, CCDC47, CCDC90B, CCL19, CCL21, CCT2, CCT3, CCT4, CCT5, CCT6A, CCT7, CCT8, CD14, CD151, CD163, CD163L1, CD19, CD2, CD22, CD36, CD38, CD3E, CD4, CD40, CD44, CD46, CD47, CD48, CD5, CD53, CD55, CD59, CD63, CD72, CD74, CD9, CDC42, CDC42BPB, CDC50A, CDH1, CDH13, CDH17, CDK11A, CDK11B, CDKN2AIP, CDS2, CDSN, CEACAM1, CEACAM5, CEACAM6, CEACAM8, CEMIP, CENPB, CENPV, CEP135, CEP250, CERS2, CFAP20, CFAP57, CFB, CFH, CFHR1, CFHR5, CFL1, CFL2, CHCHD3, CHD4, CHDH, CHMP1A, CHMP1B, CHMP2A, CHMP3, CHMP4A, CHMP4B, CHMP6, CHRD, CHTF18, CILP, CISD1, CISD2, CISD3, CKAP4, CKAP5, CLC, CLCA1, CLIC1, CLPTM1, CLPX, CLTA, CLTB, CLTC, CLU, CMA1, CMAS, CNDP2, CNN1, CNN2, CNN3, CNNM4, CNOT1, CNOT12, CNP, CNTRL, COL11A1, COL12A1, COL14A1, COL15A1, COL16A1, COL18A1, COL1A1, COL1A2, COL21A1, COL22A1, COL23A1, COL28A1, COL2A1, COL3A1, COL4A1, COL4A2, COL4A3, COL4A4, COL4A5, COL4A6, COL5A1, COL5A2, COL5A3, COL6A1, COL6A2, COL6A3, COL6A5, COL6A6, COL7A1, COL8A1, COL8A2, COLEC12, COLGALT1, COMT, COPA, COPB1, COPB2, COPG1, COQ10B, COQ8A, CORO1A, CORO1B, CORO1C, CORO7, COX15, COX4I1, COX5A, COX5B, COX6B1, COX6C, COX7A2L, COX7C, COXFA4, CP, CPA3, CPB2, CPD, CPNE1, CPNE2, CPNE3, CPS1, CPT1A, CR1, CR2, CREB1, CREBBP, CRIP2, CRKL, CRMP1, CROCC, CRTAC1, CRYAB, CRYZ, CS, CSDE1, CSK, CSNK1A1, CSPG4, CSRP1, CSRP2, CSTA, CTBP1, CTCF, CTNNA1, CTNNA2, CTNNB1, CTNND1, CTSB, CTSD, CTSG, CTTN, CXCL12, CXCL13, CXCL14, CXCL17, CYB5B, CYB5R1, CYB5R3, CYBA, CYBB, CYBC1, CYC1, CYFIP1, CYP1B1, CYP27A1, CYP2S1, DAD1, DAG1, DAP3, DARS1, DARS2, DAZAP1, DBNL, DCAF7, DCD, DCK, DCLK1, DCN, DCTN1, DCXR, DDB1, DDOST, DDX1, DDX17, DDX18, DDX19A, DDX19B, DDX21, DDX27, DDX39A, DDX3X, DDX46, DDX5, DDX6, DDX60, DECR1, DECR2, DEFA1, DEFA3, DEFA5, DEK, DERL1, DES, DGAT1, DHCR7, DHODH, DHRS2, DHRS7, DHX15, DHX9, DIP2B, DLAT, DLD, DLL3, DLST, DMBT1, DMD, DNAJA2, DNAJA3, DNAJB6, DNAJB9, DNAJC11, DNAJC19, DNM1L, DNM2, DOCK1, DOCK2, DOCK8, DPEP1, DPM1, DPM3, DPP4, DPT, DPYSL2, DPYSL3, DRAP1, DRG2, DSC1, DSG1, DSG2, DSP, DST, DSTN, DTNA, DTX3L, DYNC1H1, DYNC1I2, DYNC1LI1, DYSF, EBI3, ECH1, ECHS1, ECM1, EEF1A1, EEF1B2, EEF1G, EEF2, EEFSEC, EFEMP1, EFEMP2, EFHD2, EFS, EFTUD2, EGFL7, EGFR, EHD2, EHD3, EHD4, EIF1AX, EIF1AY, EIF2S1, EIF2S2, EIF2S3, EIF3A, EIF3B, EIF3C, EIF3CL, EIF4A1, EIF4A3, EIF4E, EIF4G1, EIF4G2, EIF4H, EIF5A, EIF5AL1, ELANE, ELAPOR1, ELAVL1, ELMOD2, ELN, ELOVL1, EMC1, EMC10, EMC2, EMC7, EMC8, EMD, EMID1, EMILIN1, EMILIN2, EMILIN3, EML1, EML4, ENAH, ENDOD1, ENG, ENO1, ENTPD1, EP300, EPB41, EPB41L2, EPB41L3, EPCAM, EPHX1, EPRS1, EPS15L1, EPS8L2, EPX, ERAP1, ERG28, ERGIC1, ERGIC3, ERLIN1, ERLIN2, ERMP1, ERP44, ESD, ESYT1, ESYT2, ETFA, ETFB, ETFDH, ETHE1, EWSR1, EZR, F11R, F13A1, F2, F9, FABP5, FAF2, FAM120A, FAM162A, FAM3C, FAP, FARSB, FASN, FBL, FBLN1, FBLN2, FBLN5, FBLN7, FBN1, FBN2, FBN3, FCGBP, FCRL5, FDXR, FEN1, FERMT2, FERMT3, FGA, FGB, FGF2, FGG, FGL2, FH, FHDC1, FHL1, FHL2, FHL3, FILIP1L, FIS1, FKBP11, FKBP3, FKBP4, FKBP5, FKBP8, FLG, FLG2, FLNA, FLNB, FLNC, FLOT1, FLOT2, FLT1, FMO3, FMOD, FN1, FNBP1, FNDC3A, FOLR2, FOXP1, FSCN1, FTL, FUBP1, FUBP3, FUNDC2, FUS, FUT8, FXR1, FXR2, FYCO1, GAK, GAL3ST4, GALK1, GALNT1, GALNT13, GALNT2, GALNT7, GANAB, GAPDH, GARS1, GATAD2B, GATD3, GC, GCA, GCDH, GCN1, GDI1, GDI2, GFM1, GFPT1, GGCT, GGH, GGT1, GGT5, GHITM, GIMAP1, GIMAP2, GIMAP4, GIMAP5, GIMAP8, GK, GK3, GLA, GLG1, GLIPR2, GLUD1, GMFB, GMFG, GMIP, GMPPB, GNA11, GNA13, GNAI1, GNAI2, GNAI3, GNAO1, GNAQ, GNAS, GNB1, GNB2, GNB4, GNG12, GNL3, GOLGA3, GOLGA7, GOLGB1, GOLIM4, GOLM1, GOLM2, GOSR2, GOT2, GPA33, GPD2, GPR108, GPRC5A, GPS1, GPX1, GPX3, GPX8, GREM1, GSDMA, GSDMD, GSN, GSPT1, GSR, GSTK1, GTF2A1, GTF2I, GTPBP4, GTPBP6, GZMA, GZMH, GZMK, GZMM, H1-0, H1-10, H1-2, H1-3, H1-4, H1-5, H2AC11, H2AC12, H2AC14, H2AC18, H2AC21, H2AC7, H2AX, H2AZ1, H2AZ2, H2BC11, H2BC12, H2BC13, H2BC14, H2BC15, H2BC17, H2BC18, H2BC21, H2BC26, H2BC3, H2BC4, H2BC5, H2BC9, H3-3A, H3C1, H3C15, H4C1, HABP2, HACD3, HADH, HADHA, HADHB, HAPLN1, HAPLN3, HARS2, HBA1, HBB, HCCS, HCFC1, HDAC1, HDGF, HDGFL3, HDHD5, HDLBP, HEXB, HFE, HIBCH, HK1, HKDC1, HLA-A, HLA-B, HLA-C, HLA-DMB, HLA-DOB, HLA-DPA1, HLA-DPB1, HLA-DQB1, HLA-DRA, HLA-DRB1, HLA-DRB3, HLA-DRB4, HLA-DRB5, HLA-E, HLA-F, HM13, HMCN1, HMCN2, HMGA1, HMGB1, HMGB2, HMGCL, HMGCS2, HMGN1, HMGN2, HMGN3, HMOX2, HNRNPA0, HNRNPA1, HNRNPA2B1, HNRNPA3, HNRNPC, HNRNPD, HNRNPDL, HNRNPF, HNRNPH1, HNRNPH3, HNRNPK, HNRNPL, HNRNPM, HNRNPR, HNRNPU, HNRNPUL1, HNRNPUL2, HP, HP1BP3, HPX, HRG, HRNR, HSD11B2, HSD17B10, HSD17B11, HSD17B12, HSD17B4, HSDL2, HSP90AA1, HSP90AB1, HSP90B1, HSPA12B, HSPA1A, HSPA1B, HSPA1L, HSPA2, HSPA4, HSPA5, HSPA8, HSPA9, HSPB1, HSPD1, HSPE1, HSPG2, HTATSF1, HTRA1, HUWE1, HVCN1, HYOU1, IARS1, IARS2, IBA57, ICAM1, ICAM3, IDH1, IDH2, IDH3A, IDH3B, IDH3G, IFI16, IGF2R, IGLL5, IKBIP, IKBKG, IKZF1, IKZF3, IL17REL, IL4I1, ILF3, ILK, IMMT, INA, INPP5D, IQGAP1, IQGAP2, IQGAP3, IRAG1, IRF2, IRF8, IST1, ITGA1, ITGA11, ITGA2, ITGA3, ITGA5, ITGA6, ITGA7, ITGA8, ITGA9, ITGAL, ITGAM, ITGAV, ITGAX, ITGB1, ITGB2, ITGB3, ITGB4, ITGB5, ITIH1, ITIH2, ITIH4, ITIH5, ITLN1, ITLN2, ITPR1, ITPR2, ITPR3, IVD, JAM3, JUP, KANK2, KCTD12, KCTD14, KHDRBS1, KHSRP, KIAA2013, KIF13B, KIF5B, KIRREL1, KLC1, KLK11, KNDC1, KNG1, KPNA1, KPNA5, KPNA6, KPRP, KRT1, KRT10, KRT13, KRT14, KRT15, KRT16, KRT17, KRT18, KRT19, KRT2, KRT20, KRT23, KRT3, KRT33B, KRT5, KRT6A, KRT6B, KRT6C, KRT75, KRT76, KRT77, KRT78, KRT79, KRT8, KRT80, KRT81, KRT84, KRT86, KRT9, KTN1, LACTB, LAMA2, LAMA3, LAMA4, LAMA5, LAMB1, LAMB2, LAMB3, LAMB4, LAMC1, LAMC2, LAMP1, LANCL1, LAP3, LARS1, LARS2, LASP1, LBR, LCK, LCLAT1, LCN1, LCP1, LDHA, LDHB, LEMD2, LEMD3, LETM1, LFNG, LGALS1, LGALS3, LGALS3BP, LGALS4, LGALS8, LGALS9, LIMA1, LIPF, LMAN1, LMAN2, LMCD1, LMF2, LMNA, LMNB1, LMNB2, LMOD1, LNPEP, LNPK, LOC102724023, LONP1, LOX, LOXL1, LOXL2, LPCAT1, LPCAT2, LPCAT3, LPP, LPXN, LRBA, LRP1, LRPPRC, LRRC47, LRRC59, LSAMP, LSP1, LSS, LTBP1, LTBP2, LTBP3, LTBP4, LTC4S, LTF, LUC7L2, LUM, LY75, LYN, LYPLA1, LYPLAL1, LYZ, M6PR, MACF1, MACROH2A1, MACROH2A2, MAGT1, MAIP1, MAMDC2, MAN1A1, MAN2A1, MAOA, MAOB, MAP1B, MAP1S, MAP2K3, MAP4, MAP4K4, MAP7D3, MAPK1, MAPRE1, MAPRE2, MARCKS, MARK2, MATN2, MATR3, MAVS, MBOAT7, MCAM, MCCC1, MCCC2, MCM3, MCU, MDH1, MDH2, MECP2, MEGF6, METRNL, MFAP2, MFAP4, MFAP5, MFGE8, MFN1, MFN2, MGAT2, MGST1, MGST2, MGST3, MIA2, MIA3, MLEC, MLF2, MMP12, MMP14, MMP23B, MMP9, MMRN1, MMRN2, MNDA, MOGS, MPC2, MPDU1, MPO, MPRIP, MPZ, MPZL1, MRC1, MRPL13, MRPL22, MRPL3, MRPS15, MRPS18A, MRPS18B, MRPS22, MRPS23, MRPS31, MRPS5, MS4A1, MSN, MT-CO2, MT1G, MT1X, MT2A, MTA1, MTA2, MTARC2, MTCH1, MTCH2, MTDH, MTHFD1, MUC13, MUC2, MUC5AC, MUC6, MUL1, MVP, MX2, MXRA5, MYADM, MYH10, MYH11, MYH14, MYH3, MYH9, MYL12A, MYL12B, MYL6, MYL9, MYLK, MYO18A, MYO1B, MYO1C, MYO1D, MYO1F, MYO1G, MYO6, MYO9B, MYOF, NADK2, NAMPT, NAT10, NAT14, NCAM1, NCEH1, NCF1, NCKAP1, NCLN, NCSTN, NDUFA10, NDUFA11, NDUFA12, NDUFA13, NDUFA2, NDUFA5, NDUFA6, NDUFA7, NDUFA8, NDUFA9, NDUFB10, NDUFB11, NDUFB3, NDUFB4, NDUFB5, NDUFB6, NDUFB7, NDUFB9, NDUFC2, NDUFS1, NDUFS2, NDUFS3, NDUFS4, NDUFS5, NDUFS6, NDUFS7, NDUFS8, NDUFV1, NDUFV2, NEFH, NES, NFATC2, NFIB, NFIC, NFIX, NFKB1, NFYC, NIBAN1, NID1, NID2, NIN, NIPSNAP2, NME1, NME2, NME3, NNT, NOMO1, NOMO2, NOMO3, NONO, NOP56, NOP58, NOSTRIN, NPC1, NPM1, NPNT, NRM, NRP1, NSDHL, NSF, NSFL1C, NSUN2, NT5E, NTMT1, NTPCR, NUCB1, NUCLEOLIN, NUDT16L1, NUMA1, NUMBL, NUP133, NUP160, NUP205, NUP210, OAF, OAS2, OAS3, OCIAD1, OCIAD2, ODF2, OGDH, OGFR, OGN, OLFM4, OLFML1, OLFML3, OPA1, OPA3, ORC5, OSBPL8, OVCA2, OXA1L, P4HB, PA2G4, PABPC1, PABPC4, PABPC5, PACSIN2, PAICS, PALLD, PAPLN, PAPSS1, PAPSS2, PARK7, PARP1, PARP14, PARP4, PARVA, PCBP1, PCBP2, PCCA, PCCB, PCIF1, PCK2, PCNA, PCNT, PCOLCE, PCYOX1, PCYT1A, PDCD6IP, PDGFRB, PDHA1, PDHB, PDHX, PDIA3, PDIA6, PDLIM1, PDLIM3, PDLIM4, PDLIM5, PDLIM7, PDPR, PDS5A, PDS5B, PECAM1, PEX11B, PEX14, PFKL, PFKM, PFKP, PFN1, PGA3, PGAM5, PGC, PGD, PGK1, PGM2, PGM5, PGRMC1, PGRMC2, PHB1, PHB2, PHGDH, PI4K2A, PICALM, PIEZO1, PIGR, PIGT, PKM, PKP1, PKP2, PLA2G2A, PLCG2, PLD3, PLEC, PLEKHA2, PLG, PLIN1, PLIN4, PLP2, PLPP1, PLPP3, PLSCR1, PLSCR4, PLVAP, PLXNB2, PML, PMM2, PMPCB, PNPLA6, PNPT1, PODN, PODXL, POF1B, POLDIP3, POLR2A, POLR2B, POLR2C, PON2, POR, POSTN, PPAN, PPIA, PPIB, PPP1CA, PPP1R12A, PPP2R1A, PPP3CA, PPP3CB, PRAF2, PRDX1, PRDX2, PRDX4, PRDX5, PRDX6, PREB, PRELP, PREP, PRF1, PRG2, PRG3, PRKACB, PRKAR2A, PRKCA, PRKCB, PRKCD, PRKDC, PRKG1, PRMT1, PRPF19, PRPF6, PRPF8, PRPH, PRPS2, PRSS1, PRSS23, PRSS3, PRXL2A, PSAP, PSIP1, PSMA2, PSMA3, PSMA4, PSMA7, PSMC1, PSMC2, PSMC3, PSMC4, PSMC6, PSMD1, PSMD11, PSMD12, PSMD13, PSMD3, PSME1, PSPC1, PTBP1, PTDSS1, PTGES3, PTGFRN, PTGS1, PTK7, PTP4A1, PTP4A2, PTPN1, PTPRC, PTPRCAP, PTTG1IP, PTX3, PUF60, PUM1, PUM2, PURA, PUS1, PYGB, QDPR, QKI, QSOX1, QSOX2, RAB10, RAB11A, RAB11B, RAB12, RAB13, RAB14, RAB18, RAB1A, RAB1B, RAB22A, RAB25, RAB27A, RAB29, RAB2A, RAB31, RAB33A, RAB35, RAB3D, RAB5A, RAB5B, RAB5C, RAB6A, RAB7A, RAB8A, RAB8B, RAC1, RAC2, RACK1, RAD23B, RAD50, RAI14, RALA, RALY, RAN, RANBP1, RANBP2, RAP1A, RAP1B, RAP2B, RARS1, RASAL3, RBM14, RBM25, RBM47, RBMS1, RBMX, RBMXL3, RBPJ, RCC1, RCN1, RDH11, RDH14, RDX, RECQL, REEP5, REG4, RFTN1, RHOA, RHOF, RHOG, RHOT2, RIPOR3, RNASE2, RNASE3, RNF213, RNH1, RPA1, RPAP1, RPL10, RPL10A, RPL11, RPL12, RPL13, RPL13A, RPL14, RPL15, RPL17, RPL18, RPL18A, RPL19, RPL21, RPL22, RPL23, RPL23A, RPL24, RPL26, RPL26L1, RPL27A, RPL28, RPL29, RPL3, RPL30, RPL31, RPL34, RPL35, RPL35A, RPL36, RPL36A, RPL37, RPL37A, RPL38, RPL4, RPL5, RPL6, RPL7, RPL7A, RPL8, RPL9, RPLP0, RPN1, RPN2, RPS10, RPS11, RPS13, RPS14, RPS15A, RPS16, RPS17, RPS18, RPS19, RPS2, RPS20, RPS23, RPS25, RPS27, RPS27A, RPS27L, RPS28, RPS3, RPS3A, RPS4X, RPS4Y1, RPS5, RPS6, RPS6KA1, RPS6KA3, RPS7, RPS8, RPS9, RPSA, RRAS, RRBP1, RSL1D1, RSU1, RTCB, RTN4, RUSF1, RUVBL1, RUVBL2, S100A11, S100A13, S100A4, S100A6, S100A8, S100A9, SACM1L, SAMHD1, SAMM50, SAP18, SAR1A, SARS1, SBDS, SBSPON, SCAMP2, SCARB2, SCCPDH, SCO1, SDHA, SDHB, SEC11A, SEC11C, SEC13, SEC22B, SEC23A, SEC23B, SEC23IP, SEC24C, SEC24D, SEC31A, SEC61A1, SEC61B, SEC62, SEC63, SEL1L, SELENBP1, SEPTIN1, SEPTIN11, SEPTIN2, SEPTIN7, SEPTIN8, SEPTIN9, SERPINA1, SERPINA12, SERPINA3, SERPINB1, SERPINB12, SERPINB3, SERPINB5, SERPINB6, SERPINB9, SERPINC1, SERPIND1, SERPINE2, SERPINF1, SERPINF2, SERPINH1, SET, SF1, SF3A1, SF3B1, SF3B2, SF3B3, SFN, SFPQ, SFRP2, SFXN1, SFXN2, SFXN3, SFXN4, SFXN5, SGCD, SGCE, SGPL1, SH3PXD2B, SHMT2, SIRPA, SIRPB1, SLAMF1, SLC12A2, SLC16A1, SLC16A3, SLC16A7, SLC17A5, SLC1A5, SLC25A1, SLC25A10, SLC25A11, SLC25A12, SLC25A13, SLC25A19, SLC25A20, SLC25A22, SLC25A24, SLC25A3, SLC25A4, SLC25A5, SLC25A6, SLC27A1, SLC27A3, SLC27A4, SLC29A1, SLC2A14, SLC2A3, SLC33A1, SLC3A2, SLC44A1, SLC44A2, SLC4A1, SLC4A2, SLC5A1, SLC67A1, SLC75A1, SLCO2A1, SLFN11, SLFN12L, SLFN5, SLIRP, SLMAP, SLPI, SMAD5, SMARCA2, SMARCA5, SMARCC1, SMARCC2, SMC1A, SMC3, SMCHD1, SMTN, SNAP23, SND1, SNRNP200, SNRNP40, SNRPA1, SNRPB, SNRPB2, SNRPD2, SNRPD3, SNRPN, SNTB2, SNU13, SNX1, SNX2, SNX6, SOAT1, SOD1, SOD2, SOD3, SORBS1, SORBS2, SORBS3, SORD, SORL1, SP110, SP140, SPCS2, SPCS3, SPG7, SPP2, SPTAN1, SPTBN1, SPTBN4, SPTLC1, SPTLC2, SQOR, SRC, SRD5A3, SRI, SRP14, SRP54, SRP68, SRP9, SRPRB, SRPX, SRPX2, SRRT, SRSF2, SRSF3, SRSF7, SRSF8, SRSF9, SSBP1, SSR1, SSR3, SSR4, ST6GAL1, STAB1, STAG1, STAT1, STAT2, STAT3, STAT5A, STAT5B, STAT6, STIM1, STING1, STIP1, STK10, STK39, STOM, STOML2, STT3A, STT3B, STX4, STX5, STX7, STXBP2, SUB1, SUCLA2, SUCLG1, SUCLG2, SUGT1, SULF1, SUMO2, SUMO3, SUMO4, SUN1, SUN2, SUPT16H, SUPT5H, SUSD2, SVIL, SYK, SYNCRIP, SYNE1, SYNGR2, SYNJ2BP, SYNM, SYNPO2, SYPL1, SYS1, TAF15, TAGLN, TALDO1, TAP1, TAP2, TAPBP, TARDBP, TARS1, TARS2, TBL1XR1, TBL2, TBXAS1, TCIRG1, TCP1, TECR, TES, TEX264, TF, TFAM, TFG, TFRC, TGFB1, TGFB1I1, TGFBI, TGM2, TGM3, TGOLN2, THBS1, THBS4, THEM6, THEMIS2, THRAP3, THSD4, THY1, TIAL1, TIMM17B, TIMM21, TIMM50, TIMMDC1, TIMP3, TINAGL1, TKT, TLN1, TLN2, TM9SF1, TM9SF2, TM9SF3, TM9SF4, TMBIM1, TMC4, TMCO1, TMED2, TMED4, TMED5, TMED7, TMED9, TMEM109, TMEM11, TMEM119, TMEM126A, TMEM160, TMEM192, TMEM205, TMEM214, TMEM245, TMEM33, TMEM43, TMOD3, TMPO, TMT1A, TMT1B, TMTC3, TMX1, TMX2, TMX3, TMX4, TNC, TNFRSF6B, TNFSF13, TNS1, TNS2, TNS3, TNXB, TOMM20, TOMM7, TOMM70, TOP1, TOP2B, TOR1AIP1, TOR3A, TPI1, TPM1, TPM2, TPM3, TPM4, TPR, TPSAB1, TPSB2, TRAF3IP3, TRAM1, TRAP1, TRIM25, TRIM28, TRIM47, TRIOBP, TRIP12, TRIP6, TRPV2, TSFM, TSG101, TSLIG3B, TSPAN8, TSPO, TST, TTN, TUBA1B, TUBA4A, TUBB, TUBB1, TUBB2A, TUBB3, TUBB4B, TUBB6, TUFM, TXLNA, TXN, UACA, UBA1, UBA52, UBE2I, UBE2L3, UBE2M, UBE2V1, UBTF, UBXN4, UFL1, UGDH, UGP2, UPF1, UQCC1, UQCRB, UQCRC1, UQCRC2, UQCRFS1, UQCRH, UQCRQ, USO1, USP7, USP9X, USP9Y, UTRN, VAMP5, VAMP7, VAPA, VAPB, VARS1, VASP, VAT1, VAV1, VCAM1, VCAN, VCL, VCP, VDAC1, VDAC2, VDAC3, VIL1, VIM, VKORC1L1, VPS26A, VPS29, VPS35, VPS4A, VPS4B, VTN, VWA1, VWA8, VWF, WASHC4, WDR1, WDR37, WDR5, WFS1, WNT2B, WRNIP1, XPC, XPO1, XRCC5, XRCC6, YARS1, YKT6, YWHAB, YWHAE, YWHAG, YWHAH, YWHAQ, YWHAZ, YY1, ZAP70, ZG16, ZMPSTE24, ZMYM3, ZYX
Column: mmc2.xlsx-Table_S11_List_of_prot_in_Set5-Unnamed_1

Paper: PMC11526087 (part 2 of 2)
